Paper: PMC11063905 (part 7 of 15)
Gene lists read by software from the paper's tables and supplementary files (Rummagene). Names were converted to human gene symbols, whatever the organism studied; row order is not kept.

Column: mmc2.xlsx-Table_S4-Her2
Genes (881): FCER1A, LACRT, LY6D, TAFA3, LCN6, LRP2, SLC5A8, KCNK7, BPIFB1, TRIM55, NPIPA3, CCDC160, PPP4R4, COL4A6, SELE, SLC13A5, MLXIPL, GSTA1, SERTM1, ANKRD31, TMEM238L, ST8SIA2, ADRB1, DLX2, LOC102723475, KLK3, FCN2, NWD2, ELANE, PLSCR2, BCO1, SPRR1A, CLPSL1, ADH4, MAJIN, ADAMTS19, DRD2, TOMM20L, SLCO1A2, ETV3L, ADRB3, VWA5B1, BEX1, SPMIP5, OVCH2, CCN6, SIK1, IGFBP1, FXYD7, REEP2, DPP6, DEFB1, HSD3B1, KLK2, S100A7, CHGA, SYNPO2L, CEP295NL, KLHL40, ADRA2B, ROPN1, PNMT, TCF21, TNFSF18, ABHD12B, UPK3BL1, PLPPR1, SERPINA4, LYLDT1, CFTR, SCN7A, LHX9, CFAP144, CPA2, STAC, FGB, SPINK5, LRRC3B, FABP9, ZIC4, GABRB1, FGF18, PPP1R3A, WFDC6, PLCXD3, MALL, ASB5, CLEC2L, CNR1, C6, SPATA32, NDP, ABCB11, LY6K, SPRR1B, OR2L13, GPR12, MOG, PMP2, MYMX, GSTM5, CBLN4, KRT6B, KCNJ16, ZDHHC11B, ACTN3, TDRD5, CA3, CPA5, GABRG3, OXGR1, OBP2B, SPHKAP, CIMIP2C, NMRK2, ABCA13, ARPP21, SLC5A1, CNGB3, XKR5, CIMAP1D, PTCHD3, EMILIN3, TBC1D26, KLK10, DCD, PNLIPRP3, SLITRK6, NMUR1, PAX3, NXPH1, OLAH, C6orf141, OLFM4, SMPX, FGF16, MOGAT1, NUDT10, ADCYAP1, TRIM63, KCNA1, CYP4A11, LEFTY2, NTS, LMO1, MYH2, RXRG, CHST9, IL22RA2, KCNA7, C10orf90, PGC, OR7A5, PDZRN4, GLB1L3, AZU1, ACSM6, KRT222, CTSG, TMIE, ALKAL2, INSYN2B, UGT2B4, CDKL4, NOS1, FOXI1, SPMAP2, ALX4, SYT3, CCDC178, C4orf54, RBM24, VWCE, CA4, GLP2R, PRKCG, CRISP3, CTXN3, FOXA3, ARHGAP36, CCL14, ADH1C, DACT2, ADRA1B, TNNT1, IGFL1, FOLR1, HBA1, ANKFN1, DRD1, DPP10, ANGPTL8, IGDCC3, HEPACAM2, SPINK6, LHCGR, PON1, CSN3, SPMIP8, ANGPTL5, STRIT1, KRT6C, TP53TG3D, PHYHIP, TMEM132C, PSG4, C11orf87, SPX, HMGCLL1, WIF1, SMIM17, FRRS1L, SLITRK5, SMYD1, GLP1R, TMEM252, TUNAR, CRHBP, UTS2B, LAIR2, MRGPRX2, CCL16, CALCA, TRH, BLACAT1, PGPEP1L, CKM, SPINK1, SLC7A10, FGFBP1, CARTPT, UGT2B7, SST, C1QL2, BMP5, CD164L2, SFTPA1, PCOLCE2, GPM6A, CHRNA2, KCNMB2, FAM162B, SLC34A2, MS4A6E, SERPINB13, TIMP4, KLK5, C8orf88, ANKRD30A, NEUROG2, SMN2, MYOD1, KRT6A, SMIM24, CHL1, GREM2, CHRNG, ACKR5, ALX1, OSR1, HJV, VXN, MAP1LC3C, PLIN4, DIRAS2, CYP3A4, ELOVL3, RIMS4, ANKRD18A, QRFPR, TPSD1, TFAP2B, ANTXRL, C1GALT1C1L, TMEM61, STMND1, MMP27, GRIN2B, ZNF98, CALML3, HTR2A, OVCH1, CXCL5, DKK4, RAMACL, SLC35F3, ASB15, PAQR9, SAA1, GRP, PRR18, EPHA6, CASQ1, NRG2, SPOCK3, IL6, LGALS7B, CC2D2B, PAX5, NPY2R, ROPN1B, ABCB5, RGPD1, MYOC, HOXD4, POU3F3, RNF183, C1QTNF4, PPDPFL, KLK6, ANKRD1, ADRA1A, IRX4, MYBPC1, FAM3D, SFTPB, FGG, PROK2, SLC7A3, SMIM31, MRAP, NCMAP, ABRA, PTPRZ1, SPRR2A, CA6, ITPRID1, KCNC2, NXNL1, SMR3B, ADGRF1, LRCOL1, DCX, IGSF1, HBA2, TMEM35A, OR2A7, RNF222, PAEP, SPATA22, ASB11, RPH3A, CLEC9A, TRDN, MYH1, RHOXF1, PTGFR, APOB, ISM2, RPL3L, ANO4, SPATA4, MYBPH, TNMD, SPAG6, ASB12, BMP3, VWA3B, TSPAN8, GDA, ENHO, PLP1, MCCD1, YIPF7, SPRR2E, FGF9, S100A7A, FAM47E-STBD1, SLC6A14, KLK14, KBTBD12, DLK1, ZNF488, SCTR, TFF2, CYP2D7, RERGL, ARHGDIG, DEFB131B, MRLN, SAA2, CBLC, CTXND1, TCF15, CYP3A43, SCGB2A1, SCRG1, CYP4F11, CACNG2, RASSF10, BOLA2B, TMEM150B, ERICH5, SLC27A6, MGAT4C, OOEP, ASCL1, KLHL10, FABP4, MAPK4, SMTNL1, AADACL2, CPB1, SSTR1, PYY, SCGN, SERF1A, KLHL33, BCAN, RTL9, ITLN1, AMBP, NPY5R, IL17D, FCAMR, TSLP, FAM240C, B3GALT1, KCNE1, KCNA4, PM20D1, NLGN1, HYAL4, CASQ2, UPK1B, FHL5, ALDOB, ZFP57, LRRC31, ZMAT4, GPR83, DUSP26, CTNNA3, URAD, RPS4Y1, KLK8, KRTDAP, TCL1A, TMEM213, CES4A, B3GNT3, NT5C1A, MYL3, SLC30A8, SERTM2, CACNA1S, VEGFD, AADAC, CXCL6, SCN2B, WSCD2, MAGEB17, GP2, C1QTNF9, KLK7, PRND, C2orf66, CYP1A1, CACNG1, CASP12, UCP1, UNC45B, KRT14, PGLYRP2, ZBED6, CAPZA3, SPATA46, LGALS7, DSG1, CRTAC1, CLEC3A, NKX1-2, MYL11, SVOPL, MYT1, SULT1C3, PI16, GPD1, SERPINA6, HBB, ODAM, DCT, SLC36A2, METTL21C, MUC15, SLC7A4, PRSS21, ERICH4, HP, PI3, BMP6, PEBP4, FGF10, CCL24, POU6F2, BRINP2, SLC13A2, IP6K3, BRINP3, SCG3, POU2AF2, MYOCD, GRM7, NLRP2B, EPHA10, AMPD1, CAPN6, C6orf15, POPDC3, RALYL, LGI1, NPIPB15, OR7D2, CSN1S1, GFAP, NRAP, MYL7, PLCZ1, FABP7, PADI4, TRIM73, SLN, SCEL, SEPTIN12, CYP26A1, DCDC2, CBLN1, ANKRD2, ST6GALNAC1, SELP, FOXN1, ANO3, SOSTDC1, ANXA8L1, SYT13, GABRB2, PPBP, MYADML2, NRTN, MEI4, MPPED1, H2AC7, KCNE5, FUT6, KCNJ3, DDX3Y, AKR1B10, CHRND, DEFB132, PDZD9, DMRTA1, SLC6A2, LRRC38, UGT2B28, TNNI2, PENK, TRARG1, WNT9B, ACTN2, RNF186, RBP4, C20orf203, UGT2B11, ADH1A, NRXN1, OPRPN, KLK13, KRT13, SAA2-SAA4, PCDHGB7, SYT9, ARHGAP40, CPA1, ART4, C10orf71, BMP2, ANGPTL7, CST9, CDH19, CLDN10, SGCG, ACBD7, SCGB3A2, GDF5, CHGB, ASB10, NKAPL, DUSP29, CSRP3, GDF10, XAGE3, CGB7, IYD, GABRP, H2BC26, ABCC12, BARX1, RAB41, CLCA2, KLF14, ADIPOQ, HSPB6, CCL18, CMA1, SLC22A31, SFRP5, KLRC2, HEPACAM, CIDEA, TNNT3, LRRIQ3, CLRN3, ALDH3A1, HPR, DNAH9, CLCA4, ADH1B, TMEM253, UPK1A, FAM180B, CDH20, PLPPR3, PAK5, SLC28A2, ASTN1, GALNTL6, ZNF730, FXYD1, DSC1, AQP4, SLC39A2, MYL2, KRT4, LSMEM2, SHISA3, FSD2, IDI2, SCGB2A2, TCEAL5, SRARP, EYA1, ANGPT4, PROK1, NPPC, LY6G6C, ADH7, MYBPC2, DEFB124, SCARA5, SFTPA2, FRMD1, GJB6, ZBTB16, CD300LG, TAC4, CD8B, DIO3, GHRH, LEP, CAV3, C1QL3, EIF1AY, FGFBP2, GJB1, HOXC12, SCGB1D2, SYT8, FAM228A, TBX4, SLC25A48, SLCO1B3-SLCO1B7, SLC51B, MYPN, SLC22A12, RASA4, KLRF1, FAM110D, ATP1B4, GLRA3, C14orf180, CDKL2, FBXO40, ALDH1A2, PLD5, GPRIN2, LMX1A, VGLL2, NPIPA5, C14orf39, CD8B2, PIGR, S100G, ALB, CNTNAP3, FCER2, CHST8, GABRA2, LALBA, CDH12, MIA, SAA4, UPP2, ADH6, MYH7, RNF182, ALDH1L1, CNTN2, FGF8, S100A5, SMCO3, UGT2B17, DNASE1L3, RNASE7, SIGLEC14, KRT5, HSD17B13, MT1A, LEMD1, NHLH2, CLDN8, EDN3, CCL21, SMTNL2, HBD, CLDN2, ANKRD45, SNTG2, TAFA1, CLEC4G, PRRT4, GYS2, GALNT13, SERPINA11, AQP5, HMGCS2, ANKRD53, MYOG, FDCSP, SLC26A3, ART3, CSF3, PGAP4, RGR, EYA4, PNMA8C, BDNF, S100A12, CYP2A7, PRKAG3, PCP4, HAS1, MGAM2, AKAIN1, TMEM272, CIMIP6, APOBEC2, SMLR1, UGT2B15, CIDEC, KY, ATP13A5, CHCT1, HAO2, OXT, MAG, PPP1R27, ZSCAN1, CIMAP1C, PSD2, GALR1, CYP4F8, ZSCAN23, STMN2, CMTM5, CYP24A1, GCOM1, DAPL1, TNFSF11, CXCL3, PROKR1, DNER, AGR3, OSTN, SLC1A7, DHRS7C, CLVS1, LMOD3, PCP4L1, HRK, OCM, CYP2A6, IL20, MYOT, CCL13, ACKR1, SCGB3A1, CNTNAP2, EREG, GLYAT, RSPO1, RIC3, MYF6, TRIM72, GAS2L2, ANXA8, CALCR, EPCIP, CLDN19, RASGEF1C, COX6A2, MMRN1, TECRL, ADGB, FBP2, ART5, SERPINB7, LBX1, LMOD2, GPR142, ARPC4-TTLL3, DDC, CLDN20, CACNG6, KLK11, KLRC4-KLRK1, SERPINB2, C4BPA, DSG3, MLIP, VSTM2A, SMCO1, CNTNAP3B, CSN2, SCN1A, HOXA2, MARCO, MYOZ2, MRGPRX3, CRIP3, TM4SF4, ACSM2A, SLC28A1, SPRR2F, SCGB1A1, MUSTN1, VGLL1, ATRNL1, TSPAN19, BEST3, BNC1, KLK12, TRIM54, FAM131C, MYO18B, STYXL2, RGS6, HBG2, FGF17, ACSM5, CERS3, MASP1, CALN1, GSTT2, UPB1, GADL1, PF4, OBP2A, PRRG3, HSPB3, HS3ST4, TAC1, THSD7B, NTF4, MYL1, ADAMTS18, MESP2, GRIA4, PALM2AKAP2, TEKT1, GPIHBP1, XIRP2

Column: mmc2.xlsx-Table_S4-LumA
Genes (1622): NLRP2B, FGF16, GSDMA, SLC6A11, PSG5, OR52N4, CMTM5, PRIMA1, CLDN20, IL22RA2, CHURC1-FNTB, ELMOD1, PSG3, TNFSF11, PRKAG3, SLC7A3, PLK5, GTSF1, SLC15A1, NPPC, MMP27, C6, CXCR1, TNFRSF13C, PDZD9, TTLL10, BEST3, SPRR1A, ASB5, ENHO, NLRP5, CWH43, CLEC9A, ANKRD31, RALYL, PCDHGB1, UBL4B, GABRB2, MYL11, TAC1, FOXP2, DACT2, CPA2, LMOD3, NPIPB15, CALML5, SMCO1, NKX2-8, MYOCD, APELA, EPCIP, FOXL2NB, HBA1, WFDC6, ALKAL2, DCT, LACRT, SERF1A, ADRA1A, ANKRD30A, C1QL4, MMP21, PGBDF, S100G, LOC102724971, BBOX1, CACNA1S, SLC16A11, HSD3B1, DLX1, MYBPC2, CST2, NAP1L2, CYP2A7, KLK8, ABCD2, SBK3, METTL21C, CYP4Z1, ELF5, CHST9, CLRN3, VWA5B1, ALDH3A1, PLPPR1, CLEC4M, GPR174, PIK3C2G, KCNC1, DAPL1, CD8B2, LGALS7, SMIM24, BGLAP, SAPCD1, NKAIN1, H2BC26, PPEF2, SCEL, B3GALT5, SLC28A2, SRARP, MALL, KCNE1, HPCAL4, STMN2, LMO1, MS4A6E, CCL19, CACNG6, NPIPA3, NOS1, TIFAB, PCDHGA3, MUC15, ITLN1, STYXL2, ELOVL3, ANKRD45, XKR5, KLRC1, TDRD1, TDRD9, EPPIN, TMEM179, SPINK6, SLN, SCGB2A2, TNMD, CPA4, MYT1, NRG3, GPR142, CDKL4, MYBPH, ASIC2, ACSM6, ALX1, CLCA2, SLFNL1, ABCC12, ADAMTS18, RTP5, OLFM4, CHRNA2, RGR, SGK2, PITX1, CYP3A43, CCER2, FCER2, NHLH2, SLC5A1, CBLN2, SLC5A8, GJB6, TICAM2, CHRDL2, PPBP, HJV, MRAP, SPATA31F3, SLC25A48, DNASE2B, RPRM, HRCT1, CRABP1, MYOZ2, TEX29, CRYM, PTX3, FOLR3, GP2, CMKLR2, VWDE, BPIFB4, HSD17B13, H3C6, SST, GRM7, SIGLEC6, SH2D6, PHYHIPL, LOC102723475, DMRT2, ADH7, ZP1, GAD1, EDN3, TSPAN19, DIPK1C, KCNH8, SYT3, CPLX2, SLC16A12, HLA-G, AKR1C2, SLC35F3, FCN2, GADL1, FGF11, KRT83, ANTXRL, EXOC1L, CYP4A11, RHOXF1, RERGL, CFHR3, ANKFN1, MSTN, MUC4, BEX1, CNTN6, KLRK1, SCGB2A1, CAV3, MASP2, RAET1L, CIMAP1C, KRT222, NOTO, NPAS4, PLIN5, OCM, STX19, TCF21, CAPZA3, TOMM20L, CGB7, ORM2, TSPO2, PCDHB8, MAS1L, SMR3B, TYRP1, CADM3, SLPI, S100Z, SLCO1A2, SCN2B, SSTR1, DRD1, XCL1, FGF10, MCHR1, RORB, CYP8B1, ASPA, ADRB3, PAQR9, VEGFD, SMIM35, TEKT1, MESP1, FOXA3, MYOG, TMSB15A, AICDA, TCL1A, MYLK3, ERICH4, NTF4, SERPIND1, MEIOC, PLSCR2, EMC6, FBLL1, KCNU1, GLT1D1, MEI4, SERTM2, MRPL12, PENK, KRT5, ASB11, GRP, CLDN5, SLC39A2, SPATA22, HS3ST4, ZNF488, SLC2A12, ZNF208, DEFB131B, CLDN19, SLC13A2, TRIM63, NOL4, PAX7, FIBCD1, TAC4, SDR16C5, SAA2-SAA4, ALB, ETV3L, CALCR, C2orf72, ALK, BHLHA15, CYP2A6, UGT2B4, CYP24A1, APOBEC2, FBXO40, CD1E, CYTL1, DLX2, ASB15, PCDHAC2, MT1A, PRG4, LDLRAD1, VIT, GNG4, SLC38A3, CKMT1B, PPP1R14C, ABCA13, GPR82, SLC26A3, TSPAN8, KCNK1, XIRP2, PLCXD2, BCHE, FETUB, UCN2, LRRC38, GABRG3, TH, DES, CCL15, FGG, SPRR2A, NWD2, SMTNL1, AMPD1, PAK3, FAM228A, ACSM2A, MNX1, CCL14, COL17A1, GAL3ST1, NRXN1, IP6K3, PCYT1B, ISL1, KCNJ16, TREH, SYNPO2L, CLTRN, TFDP3, PLA2G4E, SLC6A2, CNTF, PLGLB2, CCL3, DPP6, CIMIP2C, SPIB, ANXA8L1, PRAP1, ROPN1, SLITRK2, MAB21L4, ITPRID1, CEP295NL, NKAPL, HCAR2, CD1C, FITM1, RNF186, MOGAT2, NME9, TMEM35A, TAFA3, TMEM253, PLA2G2D, TFF2, PNMA8C, MIA, NXPH4, GLYAT, RIPPLY1, LRG1, NPY5R, LANCL3, HEPACAM, ZBED6, CYP4F11, LBP, AADAC, MAB21L3, KRT40, DSG3, LHCGR, IGSF1, FAM180B, PCSK2, NMRK2, CDH19, CCL21, TFF1, IRX6, RCVRN, ADIPOQ, KIR2DS4, OR2L13, KCNE5, LHFPL7, MYH2, PRKCG, HOXC11, DAB1, ATP13A5, SNTG2, XAGE2, ABHD14A-ACY1, SLC22A14, SPATA4, SACK1B, TCEAL5, SCGB3A2, TRDN, SLURP1, ADRB1, TAS2R20, SLC5A4, GFRA3, ELANE, METTL24, WFDC12, HMGCLL1, C4BPB, MOGAT1, CLPSL1, TSLP, ZNF578, ISM2, RAB3B, HOXA6, EIF2S3B, ANKRD53, RAET1E, LOXHD1, CDKL2, LGI1, USH1C, FUT3, OR7C1, UPB1, SMIM17, NETO1, MMP12, SNURF, ERICH2, C1QTNF9B, GCSAML, DDX3Y, SPRR2B, C11orf52, SLC6A14, CLEC1B, ATP1B2, KLHL41, TSHB, HOXC10, SPHKAP, ZNF98, SERPINB7, RBBP8NL, SBSN, TMEM31, CEACAM7, PTPN5, OPRK1, SPINK13, DDC, MYF6, HSPB2, GRB14, TBC1D3L, NOG, PLGLB1, ADH4, ESRRB, ADRA1B, SYT15, SPINK14, CMTM2, TMEFF2, DMRTA1, NLRP2, INSYN2B, CRISP2, RAB6C, IL20, GYS2, S100A7A, KCTD4, MCTS2, FREM1, DSC1, PLCXD3, CYP4F12, ABCB11, GREM2, KLF14, MCIDAS, FGFBP1, NRAP, DEFB124, ITIH2, HS6ST3, CHGA, CCDC160, PPDPFL, CNTNAP3, CCL20, RTL9, EMX2, NRTN, IL22RA1, GYPE, DIO3, CYP26A1, GDA, C10orf90, NTS, SLC9A2, ADGRG7, OPRPN, PRSS16, ECEL1, PLA2G3, RNF222, LCN2, RNASE7, SCNN1G, TEX12, PPP1R3A, ARPC4-TTLL3, MYOT, CCL4L2, CLDN2, MYL7, MSI1, ASB10, ZNF727, FGF20, RAB39A, HAP1, PRAME, SAA4, TRIM73, APCDD1L, UBE2L5, C8orf88, FCAMR, TMEM100, SLC51B, MYPN, CRIPTO, LY6G6C, IFNE, PNMA3, LBX1, OR7D2, TIMP4, H2BC9, S100A5, ZSCAN1, HIF3A, ETNPPL, DSG1, KLK7, TECRL, CFAP221, LEP, APOB, RBM46, ADGRV1, SLCO1B3-SLCO1B7, RNF112, AKR1B15, GJB7, HBB, CIDEC, KLK6, NICOL1, GFAP, SULT1C2, SDR42E1, NTN5, CHRND, CCL16, H3-5, MT1H, TMEM213, MYOC, TP53AIP1, TNNT1, MYF5, HAO2, ACTA1, SPATC1L, ANGPT4, XK, MYH1, PNPLA3, GRIA4, HTR2A, SH2D7, FPR2, SFTPA2, RGPD1, GPD1, VIPR2, CLEC2L, NSG1, SPATA46, SRL, CRISP3, TNFSF18, CCL18, TBC1D26, TRIM72, MYL1, HPR, LY6K, FOXE1, TRIM55, KLK3, PIRT, PAX3, HCAR3, MYOM2, PCP4, C1QL2, KLK12, SLC6A15, CCDC178, UGT8, SLC7A4, MS4A15, CLEC17A, MUC6, SLC34A2, MMP7, FCN1, S100B, ACSBG2, LRRC2, SPINK5, NMU, ODAM, FAM209B, SULT1C3, RBFOX3, CT83, YIPF7, ACTBL2, ZMAT4, IDI2, OTC, POU6F2, TMSB4Y, DDX25, CLCN1, KLHL38, CLDN14, TPSD1, CIDEA, BTNL8, KLK5, CERS3, CKM, CTXN3, MROH5, CALCA, DEFB132, GATD3, FZD9, PF4, CHODL, MAPK4, SPIN2A, CDH4, CFAP161, CACNG2, TNFRSF13B, CCL17, TMC2, VXN, ADH1B, ARHGAP36, TOGARAM2, MS4A8, HOXD4, GLRA3, SULT4A1, COX6B2, FMN2, CALML3, ASIP, CNTNAP3B, SHISA3, EYA4, TBX22, ZIC4, NXNL1, KLHDC7A, SYNDIG1L, TCAP, CCL7, BTC, MS4A18, LRRC3B, TP53TG3D, UGT2B28, CFAP298-TCP10L, ARC, PI16, FTMT, TNFSF12-TNFSF13, NPM2, ARMS2, TRPV6, PIGR, UGT2B11, FAM9C, WNT6, SPMAP2, HSPB3, CLCA4, SULT1E1, H4C5, GPR15, HTR4, TCF23, MYL2, FSD2, ACBD7, HOXC12, DKK1, PLCH1, AGBL1, CCDC169, STAC2, ANKRD18A, ACTN3, FAM163A, GCOM1, LALBA, MUSTN1, FCGR3B, CYP11A1, KRT14, KLK11, SLC26A4, S100A2, SCGB3A1, JPH2, VGLL1, RAMACL, C1orf185, SLC10A6, TAT, ARHGEF35, MRGPRX3, TMPRSS4, SLC30A8, GLP2R, CALN1, SLC27A6, C1QTNF9, SFRP5, SAA2, C2CD4B, FABP9, FCRLA, PTGFR, ARHGDIG, SYT9, ADCYAP1, BARX1, LGALS2, POU2AF3, CCL13, RPRML, ZNF695, EPGN, POU2AF1, EDARADD, SIGLEC14, GTF2H2, SLC4A4, CSF3, TCEAL6, ANGPTL7, ABCC2, GABRA4, CAPNS2, SAG, C1QL3, HIGD1C, OR2A7, CUX2, SMPX, KRT4, CMA1, LYLDT1, CST6, GSTT2, GPRIN2, IL36G, NNAT, AMN, FCAR, RPL36A-HNRNPH2, PNMT, IGLL5, PLAC8L1, IGSF5, PON1, LAIR2, BTN1A1, SAMD13, CR2, TBATA, FAM181B, KCNS1, VSIG2, LGALS12, MYMX, SEPTIN12, MGAT4C, PALM2AKAP2, PSORS1C2, BPIFB2, KCNK2, CD300LG, BLACAT1, RAET1G, TGM5, AGMO, TM4SF4, DKK4, XIRP1, RNF183, LMOD2, EIF1AY, CNTN2, GLYATL1B, CSN1S1, TNF, FFAR3, H2AC11, DUSP29, HS3ST5, KCNMB2, CD164L2, TCF15, OVCH1, MS4A2, RIMBP2, SVOPL, ROPN1B, VGLL2, CLEC4D, SLC15A5, TRIM54, LHFPL1, LEFTY2, L1TD1, CFAP144, CNTN1, MT1M, PSG4, SHOX, ULBP3, KLHL33, ERLN, KLHL30, TSPAN32, QRFPR, ADARB2, POPDC3, BCO1, CYP2D7, IGLON5, SCHIP1, AQP9, TMEM132C, PCDHGB4, TNNI1, SMIM31, PWP2, MASP1, LHX9, UPK1B, TNNT3, VIP, IL1RAPL2, AQP5, TRARG1, PROK2, GDF10, ALOX15, MS4A4E, DGCR6, KLK2, CXCL6, CSN3, FOXN1, KRT12, VWC2, BPI, ZNHIT2, OR51E2, SYT8, SOST, C10orf105, CPA1, ASCL1, GABRP, EREG, SERPINB5, PLEKHG7, DIRAS2, DPP10, ERVH48-1, FAM131C, KRABD1, CAPN14, SPRR2D, MTLN, TEX38, SHISA9, CXCL17, NKX2-5, RIPPLY2, B3GNT3, CNGB3, TRAPPC3L, SMLR1, PCDHGA9, ANXA8, NAT2, PADI4, ZNF534, TMPRSS5, NT5C1A, TMIE, GPM6A, KCNA1, CIMAP1D, IGFBP1, SLC22A3, TUBB1, CTXND1, PROKR1, NODAL, ADH1C, ACE2, LHX8, DPYSL5, TM4SF19, WT1, FATE1, ADH1A, SPMIP3, NUPR2, SLC28A1, DRD2, CRIP3, GPR12, FGFBP2, FBP2, CLDND2, IMPG1, MEOX1, WFIKKN2, CES5A, ANGPTL8, CELF5, LRRD1, ARHGAP40, VPREB3, RPE65, DEFB1, PF4V1, PTCHD3, WNT3A, IGSF11, CHCT1, CHGB, CA3, ACKR5, KLHL10, KCTD8, IGF1, FGF9, TMEM40, H2BC8, SMIM45, SOHLH2, KRTAP2-3, ATOH7, SPMIP8, GALR1, G6PC2, C20orf202, IGFL1, CRHR2, HMHB1, OBP2A, ADGRF1, RLN2, SMN2, EMILIN3, PTRH1, HMGCS2, ATP6V0D2, ST8SIA2, PHF21B, ELAVL4, ARX, FGL1, MATN4, RBP2, GGT6, SCAND3, CHRM1, NDP, KRT6B, IRX4, HABP2, SCTR, PRH1, CYP2C9, SPSB4, KLHL40, ASPDH, ANKRD1, FOLR1, LENEP, TRPV3, DUSP26, AXDND1, LSMEM2, KCNA4, VWA3B, P2RY12, TACR1, NPIPB2, CLDN8, TRH, SMIM43, SPRR2E, SYCP1, CGA, IL6, GDNF, SCN1A, HBG2, OXGR1, GLB1L3, SPINK1, MYLK2, CCDC107, RETN, VSTM5, FGB, PKP1, HTD2, ALDH1L1, GLP1R, TNNC2, RASL10A, NRSN1, FXYD1, FOXI1, LCE3A, XKR4, CPA5, POU3F3, LRRC26, PTPN20, NMUR1, BDNF, C11orf87, PCOLCE2, GRPR, KIF5A, TMEM150B, PNLIPRP3, NBPF26, GJB3, MRGPRX2, CASQ1, TRIM50, PTCHD1, B4GALNT2, MYL4, GABRB1, C14orf39, TMEM272, NEUROG2, KRT13, UPK1A, GPR156, CFAP141, CRTAC1, ATCAY, H2AC8, SCG3, RNASE13, SOSTDC1, ADTRP, FOXI2, PROX2, MYOZ1, AKR1B10, CASTOR2, MAGEA4, GPX2, LRCOL1, NPY, EN2, SPATA9, PLPPR3, MARCO, CXCL8, IFNG, PITX3, C1QL1, BCL2L10, RIC3, HYAL4, FRMD1, ZSCAN23, OLAH, HBA2, GNRH2, STRIT1, ERVFRD-1, P2RX2, TPSB2, MAJIN, NAA11, SNX31, NR0B1, SOAT2, PYURF, OXT, CYP1A1, CASQ2, PMP2, CIMIP6, CA6, MAP1LC3C, CACNG1, PPP1R14A, GLYATL2, NLGN1, CPO, ALX4, WIF1, CASP12, KCNG1, SPINK8, RPS4Y1, HSPB9, PRSS21, DCDC2, GARIN2, PAX5, CPB1, GPR15LG, SPRR2F, FEZF2, DNASE1L3, HRK, COX8C, TMEM236, TMSB15B, TMEM178B, PDIA2, KRT6A, VSTM2A, PON3, EDAR, CITED1, H2AC25, S100A12, SIM1, SPACDR, KLRC2, MAGEB17, C11orf91, C10orf71, AQP7, HP, SIRPD, ZNF730, MSMB, MYADML2, MORN5, TRMT9B, HEPACAM2, BMP3, KRT16, CXCL2, PLD5, KLK13, PHOX2A, DHRS9, KRT9, KCNJ3, PNOC, RSPO1, CEACAM5, RTN4RL2, TNFRSF17, DLK1, TMEM252, ANXA13, KCNA7, CHST8, SLAIN1, GSTA1, SLC19A3, ASB12, SPINK9, IYD, LCN6, HSD17B2, C8orf34, HPGD, SERPINB2, KLK14, IL12A, AKAIN1, MOBP, GOLGA8H, SLC30A2, SNAP25, CTSG, PPP1R1A, TAFA4, FOXO3B, SMTNL2, SLC14A2, PAK5, KLHL4, PMF1-BGLAP, OBP2B, AQP2, FGF17, TTC22, RPL3L, SGCG, LOC102723407, DCX, BMP7, FRRS1L, EBLN2, CYP19A1, ATP2B2, ANKRD2, B3GAT2, CLDN10, TESC, PCDHGB3, SLC36A2, LMO3, EGFL6, AGXT, SORCS1, SPMIP5, NPPA, CST9, CCDC85A, KRT6C, ACY3, GALNT4, MLIP, CHP2, PCDHA3, PCDHGB5, C2orf66, KLRC4-KLRK1, KCNH3, PCDH10, NXPH1, SLITRK5, MMP8, KCTD16, GPR88, PLA2G2A, SLC5A9, GJB5, UCP1, PLP1, BMP5, POF1B, GAP43, PGPEP1L, LGALS7B, HPSE2, CA4, ACKR1, INSL3, MPPED1, ZNF676, OOEP, AQP4, NHLH1, DNER, CHRNG, C2CD4A, LGALS4, LMX1A, SAA1, HSPB6, OTX1, PRR18, CNR1, TMEM238L, CD70, BPIFB1, UPK3BL1, AWAT2, KCNK3, TMEM240, SH2D1B, ST6GALNAC1, CBLN1, TERB2, DRICH1, KLHL34, LEMD1, RXRG, ALAS2, ANGPTL5, RIPK4, LRRN4CL, LAMC3, TNNC1, PTPRN, MRLN, B3GALT1, FAM3D, CDH20, CHST13, TAFA1, CCL26, TNFSF14, ATP1B4, GJB1, SCGN, XAGE3, FABP4, CHST4, OR2I1, TAS2R5, SFTPA1, HOXA7, SPOCK3, DOC2A, LDHC, CLVS1, SLC26A7, CFTR, LRRC31, PCSK1N, RBP4, GABRG1, NRG1, ERICH5, CAMK2A, PCDHGB2, CXCL13, ART4, TFPI2, OSTN, RGS13, NPY2R, C14orf180, SFTPB, NCBP2L, MCCD1, APOC2, SLC22A31, DKKL1, THSD7B, SLC22A12, BEX5, LVRN, S100A7, OR7A5, KCNC2, KCTD14, MUC21, PPP4R4, FAM13C, CDK11A, PPP1R14D, GRIN2B, LPAR3, BRINP3, UTS2B, BRINP2, PLCZ1, CCL23, KRTAP13-4, KRTDAP, PRODH, MAG, TAL2, RNF182, VAT1L, SEMA3E, FXYD7, CASP14, UNC45B, CXCL3, CXCL5, PPP1R27, TMPRSS11E, ZNF559-ZNF177, SPATA32, PLAAT1, UGT2B17, AADACL2, URAD, ANO3, PCP4L1, CC2D2B, BMPR1B, MGAM2, SYPL2, RGS6, PI3, ATP6V0A4, MYOD1, NCCRP1, C20orf203, CHRDL1, PAEP, SCGB1D2, FAM81B, KLK1, GDF5, EYA1, NCMAP, ARPP21, OPN4, KBTBD12, SIK1, TBX4, FAM240C, FGF8, H3-7, MYL3, TRIM61, RASSF10, SERPINA6, DAND5, TFAP2B, UGT2B7, ADAMTS19, CST1, PROK1, EPB42, EPHA6, ABCA8, ZFP57, SOX2, UPK3A, C6orf15, HBZ, MS4A1, CD40LG, KIRREL3, OCA2, MYBPC1, PIP, POMC, FDCSP, COX6A2, C4orf54, CDH12, PGA5, CALML6, SGCZ, THRSP, CYP4F8, DRC7, RASGEF1C, SLC39A5, CCL22, FABP7, CLDN18, CALCB, SERPINB13, CARTPT, PDZRN4, NPIPB12, HAS1, KLRF1, SYCE3, S100A3, MRAP2, ART3, GABRA2, PPP2R2B, HOATZ, TUNAR, UGT3A1, KLK10, HBD, CLEC3A, CSN2, RPH3A, A4GNT, SPX, STMN4, SERTM1, CNTFR, FUT6, SERPINA4, PTPRZ1, CXCR2, CAPN6, PEBP4, HCN1, MOG, LGR5, SLC7A10, CSRP3, C4BPA, ABRA, CASP5, FGA, AZU1, TMT1B, ABCB5, IL1A, CARD18, GAS2L2, NKX1-2, BARX2, KISS1R, FAM47E-STBD1, PVALB, ZNF556, ABCG8, OVCH2, DSC3, FOXI3, WNT9B, IGLL1, AMBP, LRRC14B, IGSF10, ORM1, SPRR1B, CLVS2, PCDHGA12, CNR2, BNC1, CPA3, CCL24, NTNG1, AHSP, GNG3, CLEC4G, ZNF728, H3C8, ART5, GHRH, GOLGA8M, S100A9, FAM86B2, XKR9, SLC8A3, ADGB, RSPO4, PRRT4, MCEMP1, PRKG2, RHCG, GRAPL, ADGRG3, CEACAM4, KCNJ13, UGT2B15, H3C4, LY6D, DHRS7C, CYP3A4, FOXQ1, RGS9BP, CRHR1, SCGB1A1, C9orf153, KRT17, FGF19, SCARA5, SMYD1, ZPLD1, PGC, ACTN2, XCL2, DCD, POU2AF2, WSCD2, MYH7, KY

Column: mmc2.xlsx-Table_S4-LumB
Genes (1084): MRAP2, CYP4F8, PIGR, SERTM2, GLYAT, RANBP3L, KCNJ16, RNASE7, ZMAT4, DEFB1, KLRC1, SMN2, ADRB3, C2orf72, SIK1, LAIR2, COL28A1, FAM228A, S100A5, CYP26A1, SERF1A, CACNA1S, TMOD1, VEGFD, CYP4Z1, TEKT1, SYT9, PSG4, NKX3-1, PGPEP1L, C11orf52, LBP, CD164L2, TP53AIP1, DNAH9, TMEM253, SYT6, ABCC12, CERS3, SULT4A1, C6, HBG2, MGAM2, RORB, DEFB132, NLRP2B, CXCL5, SCGB1D2, TAT, FRRS1L, AQP7, PTGFR, PTCHD1, ANO4, DSC1, OSTN, SACK1B, PPP1R27, ADGRF1, CERS1, HAND2, SLC8A3, MRGPRX2, CAPZA3, FCN2, ATP13A4, SLC36A2, KCNH8, ASB12, KRT40, KLK3, LACRT, UGT2B11, SLC6A2, CKM, LPAR3, HOXB8, STAC2, RASSF10, FGF9, GRM7, GADL1, KLF15, NNAT, KRT222, APELA, C7, PRRT4, PAPPA2, CD1C, TRARG1, GDF5, MLIP, FGF16, TMSB15A, SFTPA1, RASGEF1C, PTX3, GYS2, SEMA3D, TACR1, LY6G6C, CXCL13, CCDC178, NTS, GPR156, CLDN19, WNT6, MYBPC1, DNER, NRG3, BEST3, HCAR3, CLEC2L, GSTT2B, IGFL4, SPRR1A, TP53TG3D, DRD1, PLA2G2A, CORT, ANKRD30A, IGFBP1, TMEM40, IGLL5, UGT2B7, CHRDL1, SP5, ADGB, ADIPOQ, S100A12, ODAM, BLACAT1, ASPG, COL6A6, KCNE1, SMR3B, PLCZ1, COX6B2, GLP2R, ANGPTL5, ATRNL1, GFAP, AMBP, NOG, IL22RA2, HEPACAM, CYP2D7, PLAAT5, SLC26A3, MYH1, PWP2, CSN1S1, DKKL1, TNNT3, ACTN3, DLX1, CNTN2, MYOCD, FGF11, KRT5, CNGA1, KCNA7, RIMS4, LGR6, CATSPER2, CCL16, LOC102723475, WFDC2, DDC, LEFTY2, GAL3ST1, CHRND, PRSS16, NPY5R, SLAIN1, UPB1, NDP, IP6K3, CEP295NL, GJB6, ZSCAN1, RIPPLY1, MAB21L1, KLK13, PALM2AKAP2, MAB21L4, IYD, CYP3A43, SLCO1B3-SLCO1B7, DES, SCN7A, KRT13, CXCR1, KCNH3, RAMACL, FMN2, HJV, GHRH, ALKAL2, AKR1B10, FBP2, SMCO1, MAMDC2, CYTL1, AVPR2, SLC30A8, GSTA1, CYP4F11, NALF2, CPA1, SPINK8, SLC7A4, CCL20, PRKAG3, C1QL3, VSTM2A, HPSE2, DCX, XKR5, ITLN1, SPHKAP, MRLN, SERPINA6, LCN2, EDDM13, SULT1C3, SERPINB2, MYL3, CHL1, CTSG, FGF10, VIP, WNT2, CPLX2, OOEP, CX3CR1, CYP27C1, ULBP3, UNC45B, RGPD8, GRIA3, CCL24, H2BC26, MUC4, ZNF730, MPPED1, GARIN2, KLK10, EDN3, DLX2, LMOD3, PLPPR1, PLIN4, BTN1A1, PLCXD3, CRISP3, PLP1, EREG, RSPO1, P2RY12, MUSTN1, TSPAN19, LHFPL1, CACNG6, KLK14, GLRA3, CXCL17, SYCE1L, LHCGR, PTPRZ1, HOXA2, CCDC17, NPIPB15, CD1E, GRP, C6orf52, THRSP, ECEL1, TRIM61, NWD2, PMP2, CIMAP1D, EDAR, SORCS1, NTF4, ROR1, IL6, TECRL, EMILIN3, PROK2, OXT, CYP2J2, TMEM252, PRKCG, GRIN2B, EN2, TNFSF11, ZFP57, CLVS1, CSRP3, CD300LG, TNMD, CHODL, OPRPN, HSD3B1, SHISA6, UGT2B17, AGXT, KLK1, MUC6, KIF5A, PROKR1, PLD5, ADRB1, MYOD1, MYOT, PAX3, ADGRG3, SLC28A1, KCNK1, DRD2, METTL21C, MOGAT1, GRPR, DSC3, MYL11, ANO3, RHOXF1, TFPI2, ITPRID1, ASB15, LGALS12, C10orf90, NPIPB2, ST8SIA2, TAC4, NRG2, KLHL40, SHISA3, SLC9A2, C14orf180, ARPP21, PIK3C2G, PTH1R, FAM3D, CST9, ALX1, TMEM100, VGLL1, GABRP, ANKRD31, EYA4, TCEAL5, GAD1, FCER2, IGSF1, NPAS4, TNFRSF13C, SCGB2A1, MALL, GRB14, ADAMTS19, MYOG, STYXL2, ABCD2, HOXA7, VGLL2, ANKRD18A, LRCOL1, B3GALT2, IRX4, NME5, GALR1, RCVRN, ERICH2, OVCH2, UGT2B15, AMPD1, ETV3L, HBA2, KBTBD12, ATP13A5, KRT6C, ANKRD1, POF1B, KRABD1, CCDC169, FZD9, MRGPRX3, CXCL6, NSUN7, KCNE5, STX19, OR51E2, PM20D1, ZBED6, HOXA6, MRAP, MYT1, FYB2, MT1A, ERICH5, ABRA, URAD, PHF21B, ZNF556, NRXN1, IL12A, LOC102723407, MYPN, CD40LG, MSMB, SRARP, TMEM272, PGC, UPK3A, KRT32, ANGPTL8, SMIM31, H3C4, LRRC2, ST6GALNAC1, PCP4L1, CDH8, TCF21, TMEM132C, TRIM54, UCP1, ANKFN1, ZNF559-ZNF177, RGN, SCN2B, ALAS2, SPINK5, ISM2, PPP1R14C, LYLDT1, ART3, AADAC, B3GALT1, CKMT1B, EDN2, AADACL2, MYF6, HEPACAM2, CHGB, ANTXRL, TFAP2B, ANGPT4, FOLR1, KRT81, SOSTDC1, DUSP29, CLEC10A, CSN3, RGS6, SLC26A7, FXYD7, SMIM43, SERPINB13, KRT16, LGALS2, ALOX15, UPK1B, GRIA4, COX6A2, CDO1, LRRC38, PTRH1, SAA2-SAA4, TBX4, NPM2, FGFBP2, CKMT1A, TRH, SYT15, PROM1, UTS2B, ADH1B, SAA4, CYP2A7, CHST8, BTC, POPDC3, PRIMA1, IGF1, CAPN6, OLFM4, LDHC, SPMIP5, IL22RA1, SLC7A3, SCGN, RGPD1, KCNA4, CLCN1, FAM47E-STBD1, LGALS4, ALK, NT5C1A, SYT8, TRAPPC3L, CSN2, CDH19, CXCR2, PTH2R, NLGN1, HBA1, COL25A1, SPX, ASB10, MYL1, HIF3A, GFRA2, SAA2, TIMP4, TMEM61, SCRG1, SLC25A48, DAPL1, SCEL, FGFBP1, INSL3, ROPN1B, SLC28A3, DIO3, MASP1, SPAG6, FABP4, SPRR2A, LGI1, TNNC1, MYL7, POU2AF2, CC2D2B, AQP5, CLEC3A, TMEM238L, SPRR1B, FOXI1, ADH7, ADH4, GJB5, ACKR1, RHEX, ARHGAP36, APOBEC2, FABP9, C1QTNF9, SCGB3A2, CXCL3, CCL4L2, DLK1, TBC1D26, SPINK6, ANGPTL1, CLCA2, TDRD10, SCGB2A2, CRHR1, PLEKHS1, FXYD1, CPA5, AKR1C2, XAGE3, TRIM73, DKK1, ZNF727, MS4A1, FPR2, DSG3, GLYATL2, ALX4, ARPC4-TTLL3, FGG, ALDH3A1, SCGB3A1, BBOX1, CCL18, KLK8, DCD, KIF12, GGT6, CALCA, YIPF7, ASTN1, CACNG1, SLCO1A2, LMX1A, ICOSLG, WFDC6, MMP7, NCCRP1, FAM181B, WBP2NL, SLC34A2, GPR15, ACY3, ADH1C, PDZK1IP1, CNTNAP2, ANGPTL7, CHRNA2, CRIPTO, CYP11A1, MYOZ1, CEACAM3, TUNAR, TMEM236, NEUROG2, RXRG, FGB, TOX3, HMGCLL1, TCL1A, GLP1R, LBX1, SLC19A3, NMUR1, C2orf66, CCL14, OLAH, ANKRD2, ACTN2, SLC6A15, ELANE, ANXA8L1, CLDND2, CYP1A1, FGL1, RNF182, SSTR1, TSPAN8, SYT13, IDI2, BCO1, MAP1LC3C, KRTDAP, TRIM63, NXPH1, BMP3, SFTPA2, KLK6, PEBP4, GPM6A, EYA1, FUT6, SNTG2, C14orf39, DBX2, CDH12, SPMAP2, STMN4, C10orf71, DCDC2, KCNJ3, ROPN1, MMP27, KLRC4-KLRK1, ELOVL3, RHCG, H3C8, KLF14, RERGL, ACBD7, PTCHD3, SERPINA4, SLC16A12, SPINK1, RIC3, GAS2L2, PADI4, SPRR2E, PCOLCE2, BCL2L10, AARD, LALBA, HBD, MUC15, C6orf15, GDNF, TRIM72, CMA1, MUC21, NUPR2, H2AC8, PIANP, OCA2, DUSP26, KCNC2, SIGLEC14, DIPK1C, C1QTNF7, TMPRSS11E, SIM1, SERTM1, TAL2, KRT14, SBSN, HTR2A, ABCB11, KLHL33, TCEAL6, AGMO, FCAR, HSD17B2, BPIFB2, RIPK4, CRTAC1, SLC14A2, PON3, LMOD2, RGR, B3GNT3, LMO1, ACKR5, SLC7A10, APOB, SMTNL2, DDX25, PLGLB1, FGF8, MYL2, RALYL, SLC22A12, FBLL1, TRIM29, PPDPFL, LRFN5, PI3, STRIT1, PROK1, CFTR, SLC13A2, MYMX, TMPRSS5, UPK3BL1, ABCA13, CSF3, HPR, ADAMTS18, ARC, CNTFR, PLAAT1, CXCL2, DACT2, PENK, FBXO40, TNNC2, PCSK1N, SCG3, ABCA8, FCGR3B, ABCA9, PRSS12, PF4, CTXN3, KLK11, CCL13, GJB1, GLT1D1, C1QL4, SPRR2F, SYT3, MAPK4, SEPTIN12, H3C6, CNR1, C4BPB, DKK4, OBP2B, CBLC, SCGB1A1, SAMD13, ASB5, SLC5A1, CA4, ARHGAP40, PNMT, KCNMB2, RNF186, GALNTL6, CRABP1, LGALS7, C20orf203, CALN1, ZDHHC11B, C2CD4B, SYNPO2L, BCL11A, CPB1, CCL19, MMP21, MS4A6E, SLC35F3, ALDH1L1, LRRC31, KCNA1, CAV3, MAJIN, ADRA1A, LRRC3B, GDA, THSD7B, PPP4R4, KCNA5, GPRIN2, PPBP, UGT2B28, ACSBG2, DPP10, XKR4, UCN, GLB1L3, RPH3A, ANKRD65, CDH20, TRDN, CAPN3, MOBP, DNASE1L3, NPPC, S100A7A, GABRA2, FAM180B, MARCO, KRT4, SPATA4, MYBPH, ATP6V0A4, SCNN1G, NKX1-2, IGFL1, DMRT2, KCNS1, CLDN8, DPT, FAM240C, CPA2, MOGAT2, KLK5, ARHGDIG, SGK2, ARHGEF35, FSD2, CYP2A6, PPP1R3A, LCN6, AKAIN1, TRIM55, SMTNL1, FUT3, FREM1, PAEP, RPRM, SLC5A8, SLN, GYPE, GREM2, FCRLA, PTGS2, LEMD1, MIA, C2CD4A, INSYN2B, RSPO4, KLK7, SLC39A2, HRK, HS3ST4, HAS1, ITGB6, DHRS7C, C4orf54, POU3F3, MATN4, PPP1R9A, OXGR1, CASP12, SCARA5, NMRK2, ART4, SMIM24, DPP6, UGT8, CAMK2A, FIBCD1, EPB42, ZNF483, ZBTB16, LGALS7B, NRG1, ZNF98, AZU1, ADCYAP1R1, ACE2, BRINP3, TWIST2, KLRF1, OVCH1, MYOC, TNFRSF17, GJB3, NXNL1, TAFA3, DCT, KLK2, CDH22, SPATA22, RBM24, HSPB3, CADM3, CBLN1, MCCD1, LEP, HES2, SST, PLA2G2D, HP, CCER2, PAK5, S100A7, GPR12, KLK12, ACSM2A, FCAMR, PNLIPRP3, SGCG, TGM5, CLEC4G, CASQ2, SPMIP8, SDR16C5, CMTM5, KRT6A, GABRG3, C11orf87, PIP, LSMEM2, TSLP, HSD17B13, NRAP, CGB7, CALML3, PRSS21, NAP1L2, UGT2B4, FCN1, XIRP1, GALNT13, ADH1A, CIMIP6, AQP4, SFRP5, DSG1, C1QL2, CLPSL1, CYP3A4, BMP5, SYTL5, CCL23, SMPX, OBP2A, SERPINB5, SULT1E1, CNTN3, ADCYAP1, PRR18, SMYD1, MYOZ2, HMGCS2, MGAT4C, CIDEC, VWDE, CHST9, TPSD1, TMPRSS2, GCSAML, CLCA4, NOS1, MOG, RNF183, HRCT1, XIRP2, EGF, HYAL4, NPY2R, CLDN2, MYH7, H2BC8, TMEM213, SLC6A14, FABP7, CIDEA, ADRA1B, CHCT1, DDX3Y, SLC22A3, ANXA8, SAXO5, DYNLRB2, ELF5, CCN6, CIMIP2C, BEX1, FOXA3, HAO2, CYP24A1, TRPV6, PSD2, CCL21, SELP, CA6, LY6D, S100B, SCTR, AKR1B15, NSG1, DEFB131B, LOC102724971, CACNG2, OR2L13, SLC51B, PDZD9, PI16, CARTPT, TFF2, GDF10, CLDN10, ANKRD45, MS4A4E, C4BPA, MYBPC2, SNURF, EIF1AY, PNMA8C, IRX6, KCNG1, DIRAS2, SLC27A6, WIF1, ZSCAN23, MNX1, DEFB124, CRYM, SACK1E, SFTPB, FRMD1, LY6K, LVRN, ARX, CELF5, CHGA, ZNF695, PLSCR2, CYP8B1, PRH1, FDCSP, MYH2, ERICH4, C8orf88, ABCB5, PGLYRP2, KY, KRT6B, PCP4, KRT17, RPS4Y1, CHRM1, MCIDAS, ASB11, TAC1, ATP1B4, SLPI, GPR142, VIPR2, LIPC, SPOCK3, SERPINB7, OCM, TMIE, POMC, PTPN20

Column: mmc2.xlsx-Table_S5-Unnamed_0
Genes (199): KCNJ6, CEP55, CCL20, TOP2A, CDCA5, TLE1, MAGEA12, CXCL11, BLM, MCM2, CDC45, IFNG, FBN3, CA9, MAGEA4, DLGAP5, TRIM15, DLX5, MELK, MAGEA6, CDCA8, E2F7, PRAME, ECT2, NCAPH, LHX2, MAD2L1, NMU, TYK2, FOXG1, BUB1, PAX6, COL10A1, NEK2, DKK1, DPPA2, TUBB3, SKA1, HMMR, BCAN, NPW, CHEK1, CDK1, SPIB, TBX20, RAD21, AURKA, TTK, GIT1, CDCA3, TLX3, TCF3, EP300, MMP13, SHCBP1, MKI67, MYC, WT1, RRM2, CDC6, CCNA1, CDC25C, IRF9, NUSAP1, DPYSL5, CCNE1, SUZ12, SP1, RAD51AP1, CDCA2, PITX1, OPRK1, KIF4A, PIM2, CCR5, CDKN2A, FN1, DNMT3B, KNG1, POMC, MCM10, KIF11, MDFI, BIRC5, CCR3, TPX2, CTLA4, PRC1, PLG, KIFC1, CXCL10, ERCC6L, LIG1, UBE2T, COL11A1, EZH2, NDC80, STAT1, GABRA5, NR5A1, NCAPG, PPP1CC, CXCR3, FOXP3, APLP1, PTTG1, CXCR5, LMNB1, PRKCG, COL2A1, CDK2, PQBP1, IL12B, MAGEB6, TRIP13, CDC25A, OIP5, VCAN, FOSL1, CDK5R1, CDT1, KISS1, COL1A1, NCAN, MAGEA9, SIX3, KDM5B, CCL11, CCNB1, FANCA, MMP9, TNF, IL21, CDC7, KIF2C, KIF23, PBK, E2F1, ISG15, CCK, UBE2C, EXO1, FGFR4, HDAC2, TYMS, CLSPN, HJURP, CCR7, PDX1, HDAC1, TIMELESS, HAPLN1, KIF15, IFNB1, LCK, RAD51, CXCL9, BARD1, SPI1, BRCA1, IRF7, MAGEB1, CENPE, KPNA2, DTL, CTBP2, GNA15, MCM4, KIF20A, MYBL2, NUF2, CEBPB, CCKBR, TK1, ANLN, CCNA2, AURKB, UBC, E2F2, YWHAZ, HLA-A, IL2RA, CDC20, CHAT, ATOH1, MAX, BGN, SOX8, CDK5, KIF14, SKA3, CCL7, COL9A1, TLX1, CCNB2, NKX2-5, BRCA2, CCR8, MAGEA3
